Paper: PMC6117092
Gene lists read by software from the paper's tables and supplementary files (Rummagene). Names were converted to human gene symbols, whatever the organism studied; row order is not kept.

Column: ppat.1007127.s013.docx-0-Gene
Caption: **S2 Table**  In-house designed primer sequences.(DOCX)  Click here for additional data file
Genes (5): CCL3, CXCL10, GAPDH, IL6, TNF
